Paper: PMC2900429
Gene lists read by software from the paper's tables and supplementary files (Rummagene). Names were converted to human gene symbols, whatever the organism studied; row order is not kept.

Column: v1.xml-Table_2-Unnamed_10
Genes (7): CADPS2 CSMD2 FARP1 FRMD6 GLYATL3 RBBP6 SHB
